Source: Rummagene, which extracts columns of genes from supplementary tables. Genes are given as human symbols even where the study used another organism, and not in the table's order.

Genes (16): PTGES3, MSH2, PDCD6IP, GSTO1, PSME2, ENO2, PGAM1, EEF1D, APRT, SRI, YWHAG, HEBP2, ECI1, BAG2, TPM4, PSME1
Column: cjh-40-06-490.nxml--基因名称
Caption: 3．差异表达蛋白的PMF鉴定和数据库分析：从60个清晰的差异蛋白点中选取38个挖取，通过胶内胰酶消化抽提得到肽段后，用Applied Biosystems（ABI）4800 MALDI TOF/TOFAnalyzer质谱仪分析，将分析所得的肽指纹图谱用Data Explorer软件进行处理，后再通过Mascot搜索引擎进行数据库搜索，利用蛋白质的代码和简称，通过网络检索（http://www.uniprot.org/uniprot），得到蛋白具体信息。分析结果显示，38个差异蛋白中与CD99表达呈正相关的蛋白有21个（表2），负相关的蛋白有17个（**表3**  L428-CTR细胞与L428-CD99细胞比较的17个与CD99表达呈负相关差异表达蛋白质具体信息PSME1PSME2ENO2MSH2SEPT2BAG2GSTO1DCITPM4YWHAGSRIPTGES3PGAM1PDCD6IPHEBP2APRTEEF1D

Paper: PMC7342398
